Paper: PMC8101499
Gene lists read by software from the paper's tables and supplementary files (Rummagene). Names were converted to human gene symbols, whatever the organism studied; row order is not kept.

Column: Table_2.XLS-random_walk-name
Caption: as seed nodes to perform RWR algorithm. Eventually, 52 core gene-associated genes were obtained (**Supplementary Table 2**)  Fifty-two core gene-associated genes obtained by RWR analysis  Click here for additional data file
Genes (52): ACTB AEBP1 AGO2 APLP1 BGN CAVIN1 CDK11A CDK5R1 CFLAR DUSP1 ELAVL4 EZR FAM107B FLNC FOXO4 FZD9 GAD2 GFAP GLO1 GRINA HEY2 HSPB1 HSPB3 INPPL1 ITPKB KLF2 MAP2K1 MYOT NFKBIA NLK NOTCH1 PAK1 PCSK1 PDGFRB PNMA2 PPP3CA PRKCB PRNP SLC15A3 SNAP25 SNCA STMN2 STXBP1 SYP SYT1 SYT4 TSPAN7 UBE2N UCHL1 VAMP2 YWHAG ZHX3
